Paper: PMC9964302
Gene lists read by software from the paper's tables and supplementary files (Rummagene). Names were converted to human gene symbols, whatever the organism studied; row order is not kept.

Column: pathogens-12-00303.nxml--Other_Names
Caption: ADP-ribosyltransferase (ARTC) [5]. The ARTD family includes PARPs and TNKS (tankyrase), as detailed in **Table 1**  The enzymes that catalyze ADP-ribosylation and their main functions in antiviral innate immune responseARTD1ARTD2ARTD3ARTD4ARTD5Tankyrase 1ARTD6Tankyrase 2ARTD17ARTD14,BAL3ARTD16ARTD9,BAL1ARTD10ARTD11ARTD12ARTD13ARTD8ARTD7ARTD15
Genes (15): ZC3HAV1 PARP8 PARP1 TNKS2 PARP15 PARP10 PARP14 PARP6 PARP16 PARP12 PARP4 PARP11 PARP3 TNKS PARP2
